Gene lists read by software from the paper's tables and supplementary files (Rummagene). Names were converted to human gene symbols, whatever the organism studied; row order is not kept.

Genes (1585): KLHL28, MAGT1, CMTR2, RAD51D, PI16, ERP44, SETD9, PRKACB, FAR1, LSM14A, SPDYE5, RBM25, RRBP1, CABP4, MKLN1, EPB41L5, MCM9, BRD10, HMGXB4, GPR174, SIN3B, CCDC30, CCT5, CHIC2, CSNK1A1, GAPVD1, KPNB1, BDP1, RPS6KA3, MTA2, HFE, NREP, FRYL, KDM7A, GLMN, SLC30A5, TRIM56, PTGER2, STX16, KMT2D, ZBTB11, JAK1, PAPOLG, SENP1, ZNHIT6, TMEM200A, TAF4B, PLXNB1, SWAP70, RB1CC1, UBE2H, PCMTD1, HMGXB3, BLTP2, EXOC4, ARHGEF9, SAMD8, ZNF407, FOXP1, DLG1, NMT2, RASL11A, SPATA13, APPL1, IARS1, RYBP, RAPGEF6, RSRC1, KDELR1, COMMD8, PPP2R5C, MED13L, CAMK1D, SLAIN2, DNAJC11, MSI2, PLEKHB2, TCERG1, CLEC11A, PDCD6IP, DENND4A, BTAF1, FHL2, PPFIBP1, RANBP6, CILK1, PRDX6, KMT2C, RUFY3, NEFL, APPL2, SLC6A6, RTN3, CD24, XRN2, YAF2, ANKHD1, MON2, PPP2R5E, PLCG2, PRR12, ANKRD36C, SKIC3, CBL, SLC39A10, SREK1, RBL2, NPEPPS, RUFY2, NIN, CDC73, TM9SF4, SFSWAP, NBPF20, SMG1, PLXNB2, ADSS2, MTA3, CNOT6L, CCND2, SLC16A10, ARMC8, ANKRD36, CLEC2D, SEC24A, ASAP1, ARL8B, TBC1D22A, WDR43, ACAP2, GTF2E2, PIAS4, MKI67, EPHA4, FAM107B, ZC3H11A, SMC6, AP3M2, PPP1R16B, OGFRL1, ATP10D, TMEM245, NEK1, RASGRP4, USP35, LYST, LTBR, BCAP29, CASP10, OTUD6B, ATF7, FBF1, CDC40, SF3B1, RASA2, BRD4, DENND1A, RAB10, MTF2, RBM38, HPS4, SQLE, LETM1, PAQR3, PAWR, MED1, NOL10, PIKFYVE, SEC63, VWA8, FIP1L1, CMIP, VPS36, SMC1A, SASS6, ZNF740, ZNF587, BAG5, RBM27, SDR42E2, EPB41, RAB11FIP1, UTRN, UBP1, SENP2, ITFG2, UBN2, SNX18, DNAJB11, PLEK, ERICH1, MIB1, IL15RA, GFM1, TLE4, SMG7, USP45, PPM1K, TMEM41B, IARS2, TMEM168, ME2, UBXN7, ARHGEF7, IFRD1, IRAK4, GGACT, SORBS3, AZU1, OSBPL8, CHD6, AASDH, CDR2, REV1, FMNL3, PIAS1, RDX, GXYLT1, AQR, MPPE1, SLC25A36, ATP2B1, ZBTB44, BRWD1, CDK6, HEATR1, NAA30, LMBR1, TAS2R14, LMO4, SEC22B, GSK3B, SUZ12, SNRPA, MAP3K1, HLA-DMB, UTP23, CCDC91, CNOT4, PPP4R3B, C1GALT1, ITGA6, RTF1, PIM1, PRMT2, UBE2K, MED23, CDK5RAP2, ZMYM1, CEP78, YOD1, ARID2, CDKAL1, RAB5A, RSF1, HAGHL, CNOT8, NAA15, DPH6, GPATCH8, PAFAH1B1, KIDINS220, DHX9, USP15, C8orf33, LARP4, CLPX, MBTD1, DNASE1, C5orf24, KDM2A, CCDC88A, DYNC1LI2, ZFAND4, B4GALT4, UVRAG, ASH1L, CBR4, CR1, NRCAM, CEP85L, NOTCH2, ARGLU1, PTPN4, ZC3H8, CD3G, SLC9A8, SLC35D4, BBS9, ARFIP1, SMC3, NUP58, PPP1CB, CR2, TMOD3, GPR15, MAML2, DENND1B, KATNBL1, TCEAL2, ALG11, CACUL1, RORA, ZNF711, UBE3A, TTC5, LENG8, NOC2L, METTL2B, ZFP91, ATP7A, GBF1, RBM4B, PRKAG1, DCLRE1C, RPS6KA2, API5, PHF20L1, SOX4, LRRC8C, FNBP4, KIAA0319L, ZFYVE26, AP1G1, RECQL, DIP2A, THADA, TRIM59, MYLIP, MED15, ZMYND11, ATG2B, SRSF4, EDA, NDFIP1, HNRNPH1, GIGYF2, CDYL, GON4L, ECHDC3, CYRIB, GPALPP1, SMDT1, UBQLN1, ARHGAP21, DR1, PDZD8, UBAP2, ATP8A1, NCOA2, HNRNPU, IQSEC2, TMEM263, CHMP1B, RIBC2, FXYD5, ZFC3H1, SYNE1, BCL11A, CDC14A, SPTSSA, SMG6, BNIP3L, MPPED2, SLC38A2, CTNNB1, PHF14, FNBP1, DPYSL4, TRA2A, ACTR3, FZD6, TRIM28, CRTAM, RABL3, HSD17B14, USP34, PHKB, RBBP8, RSPH9, CD200R1, CDK8, ABHD3, EIF2AK4, CCDC93, CISH, TTC33, CHD2, MMS22L, MRPS5, ARHGAP15, RNPEP, ZZEF1, AFTPH, KMT5B, CHD4, MAP3K2, FBXO9, IFTAP, SMARCAD1, TP53BP1, KLHDC10, ARHGEF6, KTN1, POU2F1, INPP4A, VPS13A, LUZP1, WASF2, GPCPD1, ZNF776, CHM, PCBD1, PIM2, PMFBP1, DNAJB14, LMTK2, PLP2, TOPORS, UBE2R2, PRRC2C, LMBRD2, RAB14, C2CD2, POLK, RPL23, BLZF1, GALNT2, PAK2, MTERF4, FBXO28, PSIP1, ZNF654, YTHDC1, MTG1, MGA, NBEA, XPO1, SLC25A45, SMCHD1, GPR171, CYP51A1, MICU2, TMEM170A, NOM1, FOXRED1, WDR73, ZER1, WAPL, LRIG2, PPFIA4, ABCD3, BIRC6, TAF11, UGGT1, MYSM1, VPS39, NEK9, THUMPD1, KLHL42, PPP3CA, NAPEPLD, MRC2, RABEP1, JUN, LDOC1, NLRC3, TPP2, TNFRSF10D, NUS1, SLC38A1, PTBP2, CASZ1, PNISR, UVSSA, UBXN4, CYRIA, PPIP5K2, RNF115, CEP104, SPCS3, EOGT, ATOX1, CFAP97, ITM2B, HIF1A, PTGIR, GALNT6, VPS53, PKN2, KMT2A, HNRNPA2B1, IL6ST, BANP, SBNO1, AGTPBP1, SAT1, UBE2E3, RBM48, PLCG1, KPNA1, ZMYM2, MIER1, ARHGEF40, GART, ASCC3, GALNT1, LTN1, ITGAL, ZFYVE1, CCDC186, ERC1, ST7L, EEF1B2, CFDP1, FLNB, PRKAB2, ZDHHC20, CHD9, TMEM181, FLT1, PELI2, EEPD1, LINS1, KDM6A, NBAS, IBTK, LY75, PNOC, SON, TTN, ACTR2, RBM14, KIAA0586, DOCK8, RREB1, LRRC58, MED13, BIVM, MIMS1, RMDN1, EHMT1, PGAP1, KIF3A, OXSR1, PRPF38B, TAF7, SMC2, LPIN2, NUP133, AOAH, NUP43, SLC25A12, RPRD1A, ZNF644, MTPN, EXOC6, STK4, RBM20, OSBPL5, EP400, FNIP1, DPYD, PRKD3, PPIAL4G, RBM39, SLC25A16, ARHGAP31, YME1L1, CDK12, RPS6KC1, SLC12A6, SNAPC3, BNIP2, CHD8, CARNMT1, RNF213, G3BP1, INF2, PEX1, RPL14, PRPF8, IWS1, RFT1, ASPM, SMYD4, ZBED6, EPM2AIP1, NDFIP2, POFUT3, GLT1D1, SERTAD2, C2orf68, APPBP2, MAP3K4, CD2AP, LBH, FCRL2, DRC8, ITPR2, MTOR, YLPM1, TUBA1A, DFFA, MTHFR, STK35, STAG1, WHAMM, UBA2, BRD9, FAM217B, LRRK1, MSH3, IVNS1ABP, VAMP1, SATB1, XRN1, CFLAR, PCYOX1, TENM1, DBF4, PLEKHM1, SYNCRIP, DDX18, ADAR, RLF, UBASH3B, ATAD2B, KDM1B, KRIT1, KDM5A, POU2F2, KNOP1, HELB, AP3B1, RPL27A, NKTR, BAZ2B, MAP3K12, NCAPD2, LRCH1, NEDD1, TERF2IP, POLR1A, ARHGAP30, CNST, TRIM66, DGKD, PRKCI, SPG11, HELZ, CNKSR2, RGMB, CCDC69, HLA-DRA, ERO1B, RALGPS2, SAMD1, CREBRF, PPP2CA, SRCAP, TAX1BP1, TRPM7, SLMAP, TNKS, ACSL4, SH2D1A, RGP1, FAM120A, PLCL2, ZNF738, ARPC5, PIP5K1A, CFAP96, ZNF37A, CASP4, YY1, ASTN2, USP33, AJAP1, SLC16A7, DPPA4, SCARB2, PUS7L, SKAP2, CAPZA1, PPARGC1B, EFR3A, RRP36, CUX1, TIGAR, TNFAIP3, SETX, TBC1D32, MTRF1, SLC33A1, SLC46A2, S100A4, TTC14, HSP90AA1, EMC1, NCBP3, CEP350, DYNC2I1, GRAP2, NFAT5, ATG16L2, FAM8A1, TGS1, TAF3, CCDC47, ATG7, IPO8, ADAM10, PLCB1, KCNC4, TUBGCP3, NEMF, IPCEF1, TRMT13, AAK1, CLASP1, SMC5, ANO10, DHX36, SNRK, HLCS, DCAF17, NPIPB4, CYB5B, CRLF3, ARHGAP26, STAT3, TCHP, FAM13A, NUCKS1, CUL5, ABCB1, RPS9, FYCO1, KDM5B, PHIP, ALOXE3, WDR36, MRI1, RANBP10, SLX1A, AASDHPPT, DDX24, PHACTR2, DCAF5, TARDBP, THRA, OGFOD1, DNMT3A, SPTY2D1, TNRC6A, NIPAL3, C3orf38, CSGALNACT2, TRPS1, DYRK2, LMNB1, RAB11FIP2, LIME1, RFX3, ATL2, TNRC6B, HERPUD2, ASB3, FTO, ITM2A, MYH9, TTC21B, PNPT1, WASL, PTPRN2, TTBK2, GCFC2, USP3, CCDC50, RRAS2, ZRANB2, MYCL, PHF6, PDLIM5, ZDHHC17, URB1, TSPAN14, DOCK2, EVI2A, CENATAC, AHDC1, FSTL1, GCNT2, ZFHX3, CSF2RA, SNIP1, TPK1, RTN1, KLHL6, OSBPL11, ELF1, WSB1, EYA3, PPP1R12B, RNPC3, UBXN2B, B3GALNT2, NCOA3, RNF38, PDPK1, VSIG8, HDAC1, ERCC6L2, MOB4, SPAG9, NCKAP1L, NUP205, NCALD, CLN5, GFI1, GOLGA2, FMR1, GMCL1, THOC2, ATR, TIA1, CHD1, VCP, DTWD2, ZKSCAN1, ENTPD4, SLC26A2, PAPOLA, RASGRP1, TNRC6C, CSNK1G3, BAZ1A, AK9, ZNF169, MLLT3, KRAS, C16orf54, YBEY, KLHL13, SCAF11, NAA16, TMEM183A, ATP6V1A, HNRNPA3, FUS, AGO1, ARHGAP32, TMEM165, ZMYM5, TCF25, TIPRL, APC, MFSD8, SSH1, PUM1, SETD5, SPTBN1, KLHL24, GABPB2, FNDC3A, REV3L, PAG1, TJP2, UHRF2, PPM1L, CARF, DHX8, IL2RA, PCF11, NECAP1, BOLA2B, BICD2, HSF2, INVS, NSD1, IL17RA, PGM2L1, AFF2, ARL10, POLR2J3, EMB, SCML1, PTPRK, ATAD1, NR3C1, AHSA1, NFIA, EPC1, UPF2, RNF144A, POC5, TOP1, ABHD14A, DNAJC27, PTPDC1, CREBZF, PTBP3, TNFRSF13B, CWC25, AHCYL2, LRRC70, BTK, TTC7A, RIT1, TOX, RBM33, LIG3, PDE7A, ZMYND8, SLC7A6, ROCK1, SLC38A9, ZBTB20, KDM3A, ITK, KAT6B, DESI2, RALGAPA1, RPAP2, TCP11L2, SESTD1, NUP155, RBMS3, CALU, DNAJC3, PLEKHA8, NSUN6, SPPL2A, PCSK1N, RIF1, SMIM8, ZC3HAV1, RAD17, EXOC5, MYADM, DCAF8, TLK1, ZNF791, PSMA4, GTF2E1, RAP2B, MAPRE2, OSBPL9, GATAD2B, RPL8, TMEM67, SNX27, TMT1A, CROT, PRDM2, SLC7A6OS, TNFRSF10A, SLC30A7, CLASP2, EIF5B, INTS8, ARMCX3, CASP1, FAM91A1, ZNF609, MRPS10, VPS8, SCAI, ZNF236, TIPE1, SCFD1, ZNF75A, DSTYK, BAZ1B, RC3H1, CALCRL, NKD1, KXD1, GOLGA4, SNX14, SRP54, CLSPN, VRK3, KCNQ5, LARS1, GTF2I, KRT72, PRKDC, STARD9, SFT2D2, CCNI2, HSDL2, FUT4, FKBP14, BOD1L1, THEMIS, TRAF6, USP42, NDE1, NBPF19, VPS54, SLC36A4, MYO1B, CRY1, NUP153, VAC14, COL19A1, PRIM2, AFF3, ZFYVE16, DDX6, SRRM1, RSRP1, DNAJC10, PSME3IP1, GGCX, GLUD1, ZNF83, ZMAT1, DDX60, UPK3A, MDM4, ACER3, HVCN1, IPMK, APP, PTPN11, DICER1, SLFN5, PTPRC, CCDC144A, NHLRC2, CAMK1, CDK19, SNX13, AANAT, ARID4B, RNF168, USP48, ALG9, HNRNPR, UHMK1, H2BC13, PRPF4, PIGH, COG6, SP4, KIAA1328, RFXAP, PDK1, SLC4A7, STX17, OSGEP, USP47, WNK1, HSPH1, LUC7L2, PPM1A, BICD1, TCF12, SIKE1, ARSK, DHX38, RFK, SETD1B, SLC35F5, TXNDC16, GATAD1, WDR86, CHP1, TRAPPC8, TBCK, KDM4A, KPNA6, HS2ST1, SENP7, SMARCA5, KCTD9, CLOCK, ZNF292, ZCCHC2, HERC2, NARS2, RUNX1, ESF1, TM7SF3, AVL9, LDHC, USP8, POGZ, LCORL, TMEM154, APOL6, ACTR6, SPG7, PWWP2A, NAP1L1, RFTN1, MACF1, UBR1, GPATCH2L, STAG2, PRMT3, SLC43A3, PGM3, GPM6B, NOL9, NFATC2IP, ANKRD26, IPO9, TERF1, DNA2, WARS2, ARFGEF2, RNASEH1, PEAK1, ZNF451, ANKH, ITSN2, RAB6A, UBA6, RALGAPB, KCNJ15, TIMP2, STK38, SPTLC2, BPTF, SYNGR2, MAP4K4, VPS26A, NAA25, PPM1N, NPIPB5, DIP2B, SNRNP200, SCLT1, TRIM38, PIK3C3, ATP2A2, RAB2B, RB1, TTC3, MFAP3, RRAGB, AHCYL1, CEACAM21, OSBPL1A, ETS1, RBM5, LARP1, UBR5, HOOK1, UBR4, DYM, MLEC, IKZF1, METTL9, VPS4B, MYCBP2, SSH2, GREM2, TRIP11, RNF125, SH3KBP1, ATM, PGBD4, USO1, ZSWIM5, TAF2, MSL3, CSRP1, GAPT, BCL11B, SHOC2, CCNT2, PLAA, NIPBL, SAMD9, BLTP3B, IFT70A, MOB1B, CHD3, JKAMP, TSC1, ZBTB18, SMARCC2, RAB3GAP2, H4C5, ZNF154, HP1BP3, SCYL2, PARP3, ABCF1, ZFP14, CPNE3, NDUFS1, NBPF11, CCPG1, AGGF1, SLC35D1, KLHL3, RAD21, CAPN7, DBT, PLEKHA1, MAML3, NUMA1, SOAT1, FASTKD1, RAB21, MDM2, HIGD2A, LBR, PNPO, ZMYM4, RPS20, ARRDC3, AKAP9, TMEM106B, ARID1A, PPP1R2, LNPEP, DDX46, PEX26, APOOL, RSBN1L, LOC102724594, ZNF10, LMO7, ZC3H18, SHPRH, YIPF4, TFCP2, FAM76B, MAP2K6, E2F3, IQGAP1, DCP2, ARIH1, MAP3K3, GOSR1, GAPDH, FAM133B, INTS2, RABGAP1, SLC25A13, HNRNPD, PCSK7, MLXIP, THAP6, COQ2, WRN, EML4, SACM1L, CREB1, PRP4K, SKIL, SRSF11, N4BP1, AKAP13, NDUFAF7, TMF1, HSD17B12, ITPRIPL1, WIZ, STK26, TMC8, PPP4R2, LIN52, AKAP11, H2BC21, CYP20A1, BMS1, NPDC1, SLC25A46, TRPC4AP, TGOLN2, HIBCH, XIAP, REL, PDPR, CDC42, RASSF6, ATP6V0A2, ABI2, ATF6, SCAF8, HOOK3, PHYKPL, CLEC16A, TCF4, RNF19A, DIAPH1, VPS13B, RPS10-NUDT3, TTC24, PDE7B, ABLIM1, EIF3A, CCAR1, ZMAT3, GLIPR1, ZBTB43, RPTOR, PHGDH, ANKIB1, ADAM17, MOB1A, CEP83, MRPL48, SUCO, MEOX1, PDCD10, MED17, HIPK2, BAG4, MAN1A2, APAF1, UTP15, BARD1, TRERF1, LCOR, TULP4, TNPO1, RRN3, ATP2B4, R3HDM1, MRPL42, FAF2, EHMT2, RPS3, VPS13D, CELF2, AUH, STK17B, USP51, DNAI7, CIAO1, WDR70, INPP5D, GRB2, TGFBR2, RAP2C, TFB1M, CUL4A, HSPA1B, ZYG11B, TEP1, JMJD1C, FIG4, PDS5B, RAF1, TAOK3, C6orf89, CNTRL, BTBD1, RASA1, LYPLA1, DAAM1, CACHD1, ADAP2, GLG1, AGO3, KAT6A, NLRP1, RPL19, ANKFY1, SPEN, UBR2, CENPE, PSME4, MTR, CTBS, GOLGA3, MAPK14, IDS, TOPBP1, POU2AF1, RAB3GAP1, PRRC2B, WDR62, GPR150, ADD3, MTCH2, GLS, WDR3, TOP3A, ARAP2, DACH1, RIN2, IKZF2, POU5F1, DCAF10, CSNK2A1, CD46, HUWE1, RAB2A, BBX, GDF11, GNG8, TAF15, ILF3, SLC35E3, FANCM, GTF2H3, HACE1, ZNF439, CCDC141, TBC1D9, HECTD4, PIK3CG, EMD, MAN2A1, HARS2, ABAT, ID2, AGPS, TBC1D7, TYK2, DCAF7, ARID1B, SNX29, N4BP2L2, GOLGA6L10, PUM3, NOC3L, WDR33, ARHGAP42, SEH1L, DDI2, RIC1, CD96, PHF8, RTN4, GNL3L, CRNKL1, EAPP, TAF1B, TRNT1, KIF20B, PPP2R2A, CENPC, DYNLT2, DZIP3, TFDP2, PRKCH, UBE2B, SYNRG, QPCT, HIPK3, UBA1, GOLPH3, NSA2, SP140L, CHPF, MTMR4, HERC1, PBRM1, TAF8, VGLL4, SLC25A33, LRRFIP1, CELF1, ACTN1, CLDND2, LRRC57, NOG, TMED4, ETNK1, KANSL1, BZW1, STARD4, PRKG2, VHL, ZNF827, NOMO2, OTUD7A, HPGD, ZNF117, ZBTB40, BCL9L, CANX, SOD1, NOL8, RBM6, SMC4, DPYSL2, ABO, AP1S3, GDAP2, ASTE1, PHEX, LONP2, ATXN3, MARCKSL1, ANP32E, CEP164, NCAPD3, AFF4, SCRN1, SENP6, PLAGL1, LRBA, FAM185A, HSPA12A, HYCC1, STK17A, CNIH4, RAB29, INO80D, SECISBP2, CDC5L, TNFRSF17, ZNF426, CALML4, ZNF652, DYNC1H1, VTA1, MCTP1, CDK17, TMEM222, ITGA5, IGFBP3, LEMD3, NRDC, CBFA2T3, CYP2U1, ZNF431, FZD3, BACE2, TNIK, CD164, HIPK1, RNMT, LUC7L3, SLC35A3, UBE2E1, DDX17, RSBN1, SERPINE2, DDIAS, MIS18BP1, DUSP8, RHBDL1, ATRX, FCHSD2, NASP, ZFAND3, ZCCHC8, CHUK, TRRAP, ENO2, CAND1, EPM2A, RING1, ANKRD17, TBC1D23, HELLS, FLT3LG, RRP1B, STX6, STX3, EDEM3, WDFY2, QTMAN, FAM13B, EPRS1, ZDHHC3, NBPF10, CD47, CD226, SPOP, UBE4A, PAK1, KIF9, RICTOR, MPHOSPH9, SMG5, B4GALT1, HACD3, NUDT4, ZNF224, TTC13
Column: 41514_2024_185_MOESM14_ESM.xlsx-CD4_Tn-name

Genes (262): HERPUD1, FOSB, CD226, NEMF, LINS1, MCM3, KDM5A, ZBTB43, NUP43, PDCD5, CCDC88A, UBASH3B, JUN, NBPF19, ANKHD1, ADD3, SRSF11, ATM, NFAT5, EEA1, GLE1, RBM39, KLHL3, WARS2, DUSP1, ATP6V1A, C19orf53, ARFIP1, UHMK1, TAF15, ADAMTS6, RALGPS2, YME1L1, PCF11, IL6ST, SRP19, PAK2, CMC2, ZNF10, BTAF1, CD164, KDM3A, SNIP1, TMEM219, POLR1A, TNFRSF10A, ZFP14, VCL, TSPYL1, TNRC6B, UBXN4, KPNB1, GOLGA2, KLHL6, VPS13A, MAML3, TMEM41B, STX16, KLF6, PPP1R15A, HNRNPU, TRIM56, GMCL1, SON, HSD17B12, PLAA, SLC25A16, MRPL14, ZNHIT1, ZNF318, SF3B1, RBM14, TSNAX, CCDC93, TNPO1, C5orf24, ZSCAN18, NDFIP1, TWF1, NDE1, RNF145, STRADB, VIPR1, REL, RBM12B, LAPTM4A, CASP4, PLCG1, TSPYL2, MRPL10, RNPC3, CSRP1, PPP1R2, APPBP2, DDHD1, LNPEP, PRRC2C, ADAP2, PDXP, CHD7, ARID1A, MTR, YIPF5, ABCE1, NINJ2, CHD6, KDM2A, XIAP, SRRM1, ACTR3, HIGD2A, TMEM123, SRSF1, EDEM3, KIFBP, PHF8, STKLD1, ASH1L, IFNG, ACAP2, LUC7L3, TMEM179B, APOBEC3D, DIP2A, ZMAT1, TAF1D, ZFP30, MAPRE2, DNAI7, GLUD1, TAF5, LARS1, TBCK, TCEA3, RNF25, SLC16A7, KIF9, LAX1, ZNF740, CFAP70, DGKD, RPTOR, SLC12A6, CD74, ZNF397, APOBEC3H, FAM184A, TPP2, IPCEF1, GOLGA4, SYNCRIP, VCP, CES4A, GLG1, H4C5, ANP32E, H2AC20, TBXA2R, CHD2, SLC39A10, ZFC3H1, ARMCX3, TRIP11, FNBP4, TCF25, BEND4, REV3L, STK16, BZW1, XRN2, REV1, MALSU1, HELB, SEC22B, MTA2, NBPF10, ZNF609, MON2, MGA, FUS, MRI1, INTS8, STK4, ARL10, PRDM2, MDM4, IBTK, G3BP1, ZBED8L, HSP90AB1, FOXRED1, LARP4, PAICS, RTN4, PHOSPHO2, CCR9, PRMT2, CASP8AP2, PSMG2, PRPF38B, WSB1, NSA2, NKTR, ACTR2, MYCBP2, KXD1, GPATCH8, RBM27, RBM25, RNF7, SATB1, LTN1, ACTN1, ZRANB2, SERTAD2, NUCKS1, RAP2B, RNMT, NSD1, NUP153, ARL13B, CDC40, HEATR1, RPL26L1, CSNK2A1, SCML1, FHL3, CEACAM21, MDN1, ZNF644, OFD1, TSHZ1, PRKACB, MRPS22, MTPN, RAB3GAP1, DNAJC27, DICER1, BBLN, OSGEP, NOM1, TUBA1A, YTHDC1, RTN3, RSRP1, NDUFV2, LETM2, ABCB9, KRI1, SH3BGRL3, RPAP2, AP3M1, TTC14, PRR14, SP140L, DRC8, UPF2, CBL, NUP205, PTRHD1, SLA, B4GALT1
Column: 41514_2024_185_MOESM14_ESM.xlsx-CD8_Tcm-name

Genes (570): KDM2A, RECQL, ETV1, MDN1, LCNL1, LENG8, STK10, HDAC7, LOC102724594, MLC1, CSNK1A1, PAX5, SMYD4, DENND6A, DOCK8, UBQLN1, MEF2A, KPNA3, GANAB, RNPC3, FUBP1, GPALPP1, SHPRH, ARL13B, SLC47A1, C19orf53, PTPN6, SPN, MIER1, KDM4C, INPP5D, HP1BP3, PFDN6, PRMT2, NIP7, PLCG1, KLF6, PRKCI, PPP1CC, IPCEF1, GMFB, BDP1, RPL14, TPP1, TMCO1, MTR, RAP1B, RRBP1, DDX18, G3BP1, ILF3, EIF2B3, TXNDC16, ZNF439, CEP290, ABCF1, LAT2, CNOT10, PSTPIP2, FAM24B, CRACR2B, RCAN2, CDC40, FUS, H2AC17, HNRNPD, ZBTB40, LRRC57, SSB, RPL28, SUCO, NUP58, ATP6V1E1, KIAA0040, GIGYF2, POLR1A, FAF2, SLC35E3, MTPN, CASP8, PPM1N, PSENEN, PSMA4, VHL, TERF2IP, DAAM1, TIMM9, DDX43, CNOT4, LBR, MED20, ACTR3, PTPRE, LAX1, SLA, ITPR1, KRIT1, RAD21, STX6, GPATCH2, CTR9, SLC9A9, ZNF677, DNAI7, ACSL3, LARS1, C16orf54, SRCAP, ARID4A, C1GALT1C1, OSBPL3, FAH, AASDHPPT, SMARCA5, RTN4, RBM12B, ARL6IP1, SLC7A6, CYB5B, FBXO9, TRIP11, CHURC1, H2AC15, TRMT11, LUC7L3, CABIN1, NFAT5, ZMAT1, SPOP, IVD, RNF146, ETNK1, SMIM14, EP300, YTHDC1, SLC16A13, XRN1, DCK, PTPN1, OSTF1, ZNF141, C5orf24, DBR1, RPS9, WDR33, TIPRL, GON4L, ECHDC1, FADS1, H4C3, IPO8, CEP89, SEC22B, UBA6, UPF2, VWA5A, VCPKMT, KIR2DL1, CRLF3, KXD1, H3C1, PSMC6, ZFC3H1, PLP2, CDC16, FTH1, TXNRD1, ARF4, RAB14, RBM14, ZNF302, PLAC8, BAZ1A, MT-ND1, VPS35, PSMD2, HDAC2, EIF2B2, STK26, AP3M1, NUCKS1, MGA, LNPEP, TTC14, H4C5, ZNF451, TERF1, DCAF8, TMEM87A, ITGAX, KLHL32, OSTM1, PPP2CA, LDLR, KIR3DL1, SLC33A1, TPT1, BLOC1S6, NFKBIB, ADD3, CYSTM1, PBX4, RPL8, CREB1, ASH1L, CLMP, CEP78, CCAR2, TSNAX, HNRNPU, ZNF738, H2BC15, SRRM1, RPLP1, MYOM2, NUDT16L1, PRPF3, RSRP1, MYO15B, EEA1, SAFB2, CLCC1, RPS7, VCP, GLUD1, SORBS3, AGPS, LAMP2, BTAF1, ARPC5, ZNF740, NOL11, VPS4B, ROCK1, IFNAR2, SYT5, CWC25, IARS1, STX17, TRNT1, RPL6, LEMD3, CTBP2, RBBP7, WDFY1, ARMCX3, FNBP4, H2AC20, ACTR2, ZNF365, MYADM, STK4, APLP2, SOAT1, ANKRD26, SNRPE, RABGAP1, RPL18A, C1orf162, RAF1, DEF6, CCNH, VWA8, CSK, NEMF, ALG9, CELF1, CPNE3, NOC2L, METTL22, PRRC2C, THAP7, TKTL1, SYNCRIP, MTA2, DYNLL1, TRAPPC6B, PHOSPHO2, KPNB1, IFT70A, MORF4L2, RPS3, GTF2H5, DENND1B, AIRIM, SF3B1, KDM5A, DIDO1, RNF213, SLC16A7, MPPE1, AMMECR1, RBM25, ZNF844, EEF1B2, SUPT16H, PYHIN1, CHD2, DGKD, SRSF1, GRB2, CD46, CD53, NRIP1, RPL5, TMEM219, ZNF397, TDRD12, PAK2, THOC2, LTN1, TMED4, SGF29, TOP1, HNRNPA2B1, NLRP1, CCAR1, DPM3, LILRA1, B3GNT4, CASP4, REV1, SRP54, SRSF11, SLC16A4, NSUN3, SMNDC1, SYNE1, GRK5, CYP51A1, CEP164, MRFAP1L1, BBLN, REL, ZNF764, PPP3CC, BLTP2, UBE2M, RIMOC1, PUM1, MCTS1, ARHGAP30, UBQLN2, PHF8, SH2D3C, MDM4, HSD17B12, PMS1, DDX17, SMARCA4, IDH1, RPL23A, WSB1, ASRGL1, ARHGEF40, CHD4, FGFR1OP2, ALPK1, ZRANB2, COMMD10, CNST, BRD9, SRPRB, ACAP2, TNFRSF10A, SNX14, ZNF528, SLC4A7, PDP2, CD3G, SNIP1, MRFAP1, PRKAB2, ING5, CSRNP2, PNN, CALU, CD55, DIP2A, ERCC6L2, API5, EIF3A, PRKACB, GTPBP8, DEK, PRR3, CBX5, KRI1, SLC16A5, PPM1L, RPL29, SETD5, RFK, NSA2, ARAP3, ANAPC4, ZBTB43, DYNC1H1, PSIP1, THUMPD1, NPEPPS, MOB1B, TCEA1, SON, PDXP, HOOK3, RPLP0, MYCBP2, UBASH3B, HNRNPR, ABHD14B, ATM, ME2, MAP9, PLIN2, PMAIP1, MSH3, HMGCR, CMTM6, SYNRG, CDKAL1, ANKRD36C, TAX1BP1, ZFP14, ARPC4, TRAF3IP3, RPL19, ZNF736, DDIT4L, SH3BP5, RAB29, PUS7L, HSP90AA1, DPP4, DDIT4, SCFD1, GLOD4, VPS13A, APOBEC3D, PRPF38B, UNC45A, NBPF9, ANKIB1, ABCE1, EEF1D, SLC35B3, RB1CC1, DDX10, SH3KBP1, ASTE1, SNAI3, USP16, ZNF607, HDAC1, KRAS, KLHL14, KIF9, FNDC3A, NTN4, CSNK2A1, ATP6V1A, GFOD1, OAT, HMGCS1, ADAMTS1, ZNF426, NUP43, ARHGAP19, PPP1R2, NKTR, CDC42, NBPF20, TRMT13, H2BC3, TBC1D22A, PRDM2, RPL7A, ZNF221, ZNF587, BARD1, YME1L1, MSMO1, PCF11, DNAJA2, CD164, RSBN1, HSP90AB1, TNPO1, HERC2, COG7, GPN2, TAF7, CCDC141, TCF25, DRC8, CHORDC1, ELMO1, MDM2, DDX24, AP3B1, ARRB1, RBM39, SWAP70, CHD6, INTS8, FCGBP, ANO9, SLC25A36, NASP, BZW1, RAP2B, EPM2AIP1, PLAA, JUN, TGS1, MCM3, TNRC6B, SESN2, TRIM52, NOM1, MAPRE2, UBXN4, FNDC3B, TARDBP, RLF, NACA, IWS1, MPZ, XRN2, PDS5B, KCNT1, SMARCAD1, TMBIM4, LANCL1, NBPF10, LUC7L2, CELF2, TSPAN14, ZMYND8, NPDC1, RALGPS2, ITGAL, TAF15, GNAI3, SLC1A5, TOR1AIP1, STAT3, UTP23, USP15, PEX26, HERPUD1, LPIN2, DHX29, MTHFR, C3orf38, ZC3H13, TMOD3, IFI16, HIGD2A, VPS36, UBXN7, FNIP1, PDCD10, NEK1, RPL17, CPEB4, DDX21, RNF145, SREK1, TRIM56
Column: 41514_2024_185_MOESM14_ESM.xlsx-CD8_Tem-name

Genes (688): PCF11, TMOD3, PDE7A, PRCD, SYNCRIP, NBPF19, APOOL, TPP2, LTN1, BABAM1, DYNC1H1, ZNF566, DNAI7, MED31, DCAKD, CMIP, SPTBN1, TMEM168, UBE2G2, CHD9, ZBTB20, UBE2V1, LRRC58, AGPS, SON, IPCEF1, CACUL1, ACTN1, CCDC88A, ZNHIT1, UPF2, SGF29, IARS1, DIP2A, RPAP2, FKRP, HNRNPR, ELF1, WDR83OS, DCAF10, CNNM1, B4GALT1, BRMS1, CLCC1, VPS28, RC3H1, ZNF292, EHBP1, LARS1, ATP6V1A, PEX26, PKN2, TIMP2, YBEY, TTC14, SLC16A7, SUDS3, NAA30, POLR2F, NUP93, ATL2, MRPS12, JMJD1C, MLLT10, GAPDH, EXOC4, CAPN7, TERF2IP, ZNF75D, MCCC2, SATB1, ATXN7, PRKAA1, GOSR1, NUP43, SEC22B, RBCK1, TRIM44, TDG, RBM26, DBI, ZMAT1, PSME1, ACAD9, ZBED6, SMG1, ARPC5, ROCK1, AAK1, DDX17, ARHGEF6, DYRK4, RIC1, DDX18, AGO1, GTF2I, EEA1, PFN1, MAP3K8, TRMT13, RCAN3, ARHGDIA, PDK1, GTF2F2, CLEC2D, SREK1, PHF14, RAF1, DOK2, GALNT2, NOM1, AGO3, CDK12, BCL9L, ZBED8L, ATXN7L3B, FAM219A, DYNC1LI2, MALT1, E2F3, LSM14A, TAF15, TRA2A, DIP2B, NCOA3, TEX264, CLIP1, AASDH, H3-3B, ISG20L2, HDAC2, NHLRC3, CSNK1G1, SNX27, GATAD2B, EFHC2, MYDGF, ASTE1, CAND1, XIAP, STK4, TGS1, WAPL, HRH2, MGA, LDOC1, DRC8, TTF2, GTF3C4, NOG, PRF1, SOX4, GNE, PDCD5, TMEM120B, HUWE1, PDZD4, ZNF830, RAPGEF6, HSDL2, NAA16, LNPEP, SLC33A1, PPM1D, ZBTB18, ITPR2, RBM33, GTF2A1, PRMT2, MED23, STX16, KLRB1, SPPL2A, FOXP1, EEIG1, RPS20, LDAH, SCAI, SLC7A6, YTHDC1, NECAP1, EMD, KDM5A, NUP153, NAPEPLD, PWWP2A, TRIP11, DNAJC4, THRA, LINS1, BIRC2, SPIN1, ACACA, TMEM41A, NR3C1, ACAP2, GNPAT, TSSC4, CISH, PIGB, PIKFYVE, PALS1, IPO8, HIF1A, SLC35E3, ASH1L, CDKN2A, IFT70A, THOC2, GTF2H1, POFUT3, GPR155, LUC7L3, KLHL3, MFSD11, RBL2, GLUD1, TERF1, CHD3, RPL23, NUP58, INTS8, MKI67, PPAT, KLHL18, BLTP2, NLRX1, CRLF3, RPS10-NUDT3, CLK1, CLIC1, FLNA, PRRC2B, WIPI1, TYROBP, ADD3, PDLIM1, TYW5, RBM15, PAK2, HDAC1, CSRP1, ANKRD17, HGH1, TSPYL1, DPYD, GIGYF1, PTPRK, SIAE, CCNT1, PAG1, ZFAND4, PPP2R2A, SIDT1, UBR5, TRIM23, HCFC1R1, NIPBL, STK26, ITSN1, PPP1R3E, NSUN3, GNG5, PPWD1, GTF2H3, CFAP96, CD74, STK17B, NFATC2IP, KPNA4, TNRC6B, RBM14, VPS13A, SRGN, SP140L, LAMP2, PRKAB2, SRI, DCUN1D1, ZBTB40, ENPP2, EIF2AK4, BRWD1, NCAPD3, PARP3, SCYL2, INPP4A, DENND4A, RPL7, KRAS, MAPRE2, GUK1, VPS13B, ZYG11B, TIPRL, UBE4A, CHUK, PSMB9, ERC1, PPP1CB, TMEM106B, PCBD1, RRP15, CCL5, OSGEPL1, KAT6A, PRMT3, ROCK2, KLHL42, YIPF4, MTMR7, MON2, CHD2, ALG10, PCSK7, MLLT3, RBM48, SCAF8, ABLIM1, CDK19, CYP51A1, GAPVD1, TARDBP, UHRF2, CD99, PRKACB, PSIP1, TLK1, RBM8A, KIAA0319L, ANKRD44, HIGD2A, NPIPB5, CEP164, ATXN2, MAN2A1, FAM107B, ERCC6L2, SLC4A2, HSD17B12, ANKRD49, IL17RA, PPP4R3B, WSB1, TMC8, KIF3A, EDEM3, FTSJ1, GZMA, SRSF11, BRWD3, TAF3, CBL, SRFBP1, UBQLN2, APPL1, ECHDC1, RAN, PSMC1, RAB5A, PCNA, PRPF8, MIB1, GLG1, MTR, WDR36, KXD1, BRF1, PRKDC, TAF7, ARF4, SF3A2, RNF41, CASP1, PLPP7, HEXIM1, SMURF2, RNPC3, REV3L, WDR33, RBM12B, TGIF2, NCOA6, SMG6, AQR, ZNF644, NAP1L1, KCNQ5, SYNRG, TCF25, RASGRP1, NDE1, PRPF38B, ELMOD2, CTSC, TTBK2, PRRC2C, SLC25A36, NIPAL3, RRAGB, IFITM2, SF3B1, NKG7, VCPKMT, MDM4, BCL11B, CUL5, DNMT3A, TNRC6C, LEMD3, SLC25A37, BRD4, KRIT1, ZNF398, TPR, TNFRSF10A, TNPO1, ESF1, SLC25A33, ETNK1, SLX4, TRIM65, HACE1, TRRAP, ASH2L, MTPN, ANXA1, TAF2, MAP4K4, MRPL42, ANKRD13C, TTC3, NUFIP2, PPP3CA, AKAP9, SPG7, NBPF20, AMIGO2, VPS4B, ZNF224, SENP2, PAK1, ARHGAP30, SPG11, TRAPPC1, ZKSCAN1, SYT5, HLA-DPB1, TMEM41B, RBM25, PRKAR2A, BIRC6, RALGPS1, N4BP2L2, PPM1A, IWS1, SYNGAP1, NSUN6, SLC39A10, TBC1D31, CACHD1, APPBP2, TNRC6A, NKTR, NABP2, PTBP3, PUS7L, TLE4, PDE7B, MAP3K4, PMEPA1, TMX3, NLK, PRPF3, CASP4, SH3BGRL3, ABCE1, WDFY2, ARIH1, CEP85L, MPHOSPH9, KIFBP, ACTR3B, ZNF827, ITSN2, CRY1, S100A11, DHX36, ZFC3H1, TAF4B, PTGER2, RREB1, PUM2, HACD3, CREB1, IRAG2, TTC21B, STX17, RPL38, HNRNPA2B1, SRPK1, XRN2, RAP2B, BAZ1B, UPP1, RAD52, SIVA1, SPICE1, ST3GAL1, CNOT4, PHYKPL, PLP2, MAPK14, PHACTR2, KIFAP3, MAFF, F2R, MED17, PDCD11, CR2, ETS2, CCAR1, HERC2, DOCK8, ARID1A, PPP2R5E, GTF2E2, IBTK, PAPOLA, GPALPP1, ADNP2, HOOK3, SMCHD1, CCDC107, TNPO3, UBXN4, STAM2, TNFAIP3, MTMR4, SIKE1, RFXAP, RGP1, EPC1, RFK, KIAA1586, MCM9, RSRP1, AVL9, ANKHD1, KMT2D, SFXN1, ITGA6, KDM2A, HLA-DPA1, HSP90AA1, ATM, PPP1R2, AFF4, FNBP1, NDFIP1, CLASP2, UHMK1, CUX1, LENG8, FUS, PNISR, NUCKS1, SLC35A3, YWHAG, PTPN11, GREM2, TRIM56, AHNAK, RUNX1, SHPRH, PIM1, PRPF40A, NREP, MLXIP, CMYA5, HNRNPD, ROBO1, CMC1, TIGIT, SCRN1, CEP192, MYCBP2, CALU, RSF1, BCL7A, C16orf54, GPR171, MFAP3, GZMB, DCAF8, BTAF1, APP, SNIP1, TMEM117, DNAJB4, VHL, HELQ, SLC38A1, SMG7, XPR1, RNF113A, GMCL1, GZMH, SLC12A6, CDC40, UBXN7, TIPE1, PMF1, ARID2, CST7, ZCCHC8, XPO1, G3BP1, TGFBR2, SLC25A27, FYRD1, MBTD1, RANBP10, RABL3, OSBPL8, RASA2, TMEM165, SLC38A9, LONP2, ARL6IP4, RRP1B, URM1, ZNF397, IGFBP3, CD63, TMEM179B, TMEM156, CDK8, RALGPS2, STARD4, AGO4, FNBP4, TIA1, ZNF10, FHIP1B, RICTOR, ZRANB2, ANP32E, NPDC1, UBE2W, PCNT, TMEM245, HTATIP2, S100A4, RPL27A, PHIP, NFAT5, CD96, FAM199X, VSIG8, NCKAP1L, KIR3DL2, RALGAPA1, ZMYM2, CCNH, ZNF550, WDR48, SEC31A, RNF144A, TMEM123, ACTR2, TUBA1A, NHERF1, DGKD, CORO2A, MYSM1, MTA2, NSD1, ZNF791, LSM12, DHRS7, CLMB, RBM39, SSR2, USP47, EPPK1, METAP1D, CSNK2A1
Column: 41514_2024_185_MOESM14_ESM.xlsx-CD8_Tn-name

Genes (13): PTPRC, SRFBP1, GNB5, GUK1, RCN2, LUC7L2, HNRNPA2B1, HMGB1, TERF1, WASF2, SERF2, TNFAIP8, RTN4
Column: 41514_2024_185_MOESM14_ESM.xlsx-DC-name

Genes (121): SPCS3, YBEY, PTPRC, DRC8, NOM1, YTHDC1, HELB, LY75, LILRA1, RIOK2, MTA2, PAK2, PPP4R3B, DDX21, VCP, PPP1CB, APPBP2, PRPF38B, PCF11, GPATCH8, RPL5, HNRNPR, VPS41, GOLIM4, VPS35, ROCK1, VCL, FUS, MAP4K4, UBR1, ANP32E, HNRNPA2B1, ACTR2, CDC40, CDK6, SRSF1, SUPT16H, FLI1, GUK1, XRCC5, KRI1, PIGH, HSP90AA1, CAPZA1, ILF3, KLF6, ERGIC2, LONP2, HNRNPA3, ACAP2, SMC5, COQ7, ZBTB11, CHURC1, NACA, ZFC3H1, JUN, RBM28, CCT2, CR1, GIGYF2, C2CD5, WARS2, RAP2B, ACTR3, STAT3, ITPR1, TNFRSF10A, RPL19, RBM39, TNRC6B, C19orf53, DDX17, KDM5A, KLHL20, TCTN3, RTN4, DNAJB11, SON, BRWD3, DIP2A, PFDN1, SRSF11, NCKAP1L, SYNE1, MTPN, RPL7A, NUCKS1, CBL, RPS3, STK4, MDM4, CPSF2, WWC2, TAF15, RPL6, ARPC5, PPP2R5C, DCAF13, RPL29, YME1L1, KDM2A, RPLP0, PBRM1, RPLP1, GAPVD1, MAP9, RABGAP1, LNPEP, MAPRE2, FOSB, NUP58, EPRS1, ORC2, DYNC1H1, RPL14, MTG1, VHL, LUC7L3, AP3M1, GSTM2
Column: 41514_2024_185_MOESM14_ESM.xlsx-MAIT-name

Genes (645): MOB4, PPP1CC, NIPSNAP3A, TLR1, TSEN15, ARPC4, ATG4C, CCDC91, PSMD10, RALGDS, LCK, CYTH2, CXCL3, RAP1B, EIF4B, NOP58, PSIP1, TBCD, RSL1D1, NFKBIZ, MBD3, HOOK3, CHRAC1, PDE7B, PITPNM1, NFKBIA, CCPG1, TTC33, EREG, LARS1, TTBK2, KBTBD3, ACADM, ATXN7L3, MFSD1, HDAC2, RASA4B, TPST2, SBDS, PSMB9, SMC2, FLNA, AP5Z1, SRSF8, VPS26A, UBALD2, ZNF644, KCNA3, MAGEF1, MUC20, ROCK1, KAT5, IER3, NAA20, SKIC3, SCOC, TMEM94, PHC2, COPZ1, PFKFB3, GLOD4, PCF11, TRNT1, UBA7, ARHGAP9, ZFAND6, GGACT, CDK5RAP3, SLC25A38, AGGF1, SAT1, PPP1R7, SEC24C, SMIM15, TRAM1, CHCHD4, ADRB2, CIC, MC1R, RNMT, FKBP3, PDIA6, OCIAD1, SEC22C, ITM2B, TAS2R4, RPP30, PDHB, GOLPH3, MAN2A2, PAK1IP1, MAPKAPK2, SCNM1, PLAA, IER2, EIF1B, DYNLL1, NBPF10, KRCC1, ATP6V1G1, OLA1, DCK, SLAIN2, ETS1, ZMPSTE24, RPA2, ITPRIP, ZC3H12A, NR4A1, FAM20A, UBE2K, FUOM, SLC35A4, DCPH1, NEBL, OSTF1, GABARAPL2, SLBP, FYTTD1, CAPZA2, SLC38A1, AP5M1, HTATSF1, S100Z, GPALPP1, DMAP1, CCL3, SHOC2, YBEY, CASP4, DACT3, SMNDC1, MRPL3, PEX11B, IFT57, TMBIM4, HIGD2A, RAP2B, LAMTOR3, TMEM243, AP3S1, WDFY2, HNRNPU, BICD2, LAMA5, RHOH, GBP4, LAPTM4A, SRP9, EGR3, ZFPM1, SNRPB2, IL10RA, DPY30, ACTR2, ZNF780B, NUP35, AP3M2, STK11, RAP1A, TNFRSF14, USP47, SUMF2, DDIT3, MRPL42, HSPD1, INTS1, ANKRD49, RASGRP2, LCN2, LBH, RAB18, PLEKHA1, GLT8D1, ICAM1, PRKACB, SDCBP, FLT3, PGAM1, CACNB4, CHMP5, GPN3, CXCL1, POFUT3, DPH1, MED15, IRF2, H2AC20, DDX18, SIDT2, DDX6, CETN2, DCUN1D5, HMGN2, DKC1, HBS1L, RSRP1, PCMT1, HNRNPR, CCL4L2, SDR42E2, RNASE1, HNRNPF, TRIAP1, HVCN1, FN1, PARP6, SNAP23, OSBPL11, RAB14, PA2G4, GBP1, JAK3, CD83, CANX, SERPING1, NAMPT, CNIH1, THAP1, IGFBP2, HSP90B1, AQP9, TMCO1, TMED10, ARL1, SLC25A28, ADSS2, UPP1, CCT2, CCL20, PER1, SPCS1, TMEM192, SOWAHD, PPP2CA, LOC102724594, KIFAP3, SLC35A1, MAP3K14, PPT2, SIGLEC14, HSPA1B, C18orf32, RRAD, LY9, NELFE, EMC2, UCHL5, TNFAIP3, CYCS, CEBPZOS, TMEM9, BCL2A1, IKZF3, HPRT1, ERH, ABRACL, ZBP1, XRCC5, FAM229A, PRDX3, CD40, EIF2S1, TRUB1, RETN, TAF2, PGM2, MYADM, COXFA4L3, SLAMF8, NARS2, MT-CYB, TMF1, HDAC1, PTCH2, DUSP2, VRK1, ATP13A1, SKP1, DSTN, ITPK1, UTP23, ARFIP1, NXF1, ACAD11, MEAF6, TMEM219, KBTBD6, TAGLN, USP10, FAM216A, HNRNPA2B1, PSME2, ID1, TDRD3, PPIL2, C12orf57, ARL6IP5, SPPL2A, COMMD10, PPP6C, SUCLG2, IL7R, RIMOC1, CASP8AP2, ULK1, CACYBP, HSD17B11, B2M, RNF13, ME2, BCAS4, OXCT1, GRINA, ANAPC13, CDKN2AIP, SPTSSA, MUS81, MORF4L1, FOLR3, SETDB1, PHYH, CCNDBP1, SDHC, GOLGA7, PHLDA2, TXNIP, VBP1, FFAR2, OARD1, COMMD8, USP30, TSNAX, DPH5, CEP20, DNAJA2, SNAI1, STAT6, DNAJC3, BCAP29, CD164, NUDCD2, RANBP1, KREMEN1, OMA1, TONSL, SYNCRIP, NLRC5, ATP6V1E1, CAT, ELP4, RAB11A, RAB29, POLR2K, LSM14A, DGCR2, SETD9, BZW1, ENHO, FKBP1A, HNRNPA0, TMX1, SUMO1, LYPLA1, RFK, TAX1BP1, SEC63, SRRM1, PKN1, XRCC4, PLEKHG2, RTN4, PIM3, ARF4, LSS, TXNL1, SEC22B, RBBP4, SARAF, CEP19, ZSWIM8, BLOC1S2, MKNK2, NUCKS1, MMP17, ANKRD65, IFITM2, UFL1, ANXA7, XRN2, HNRNPH2, ESF1, TNFAIP6, MED31, VAMP5, TAPBP, GNAI2, AREG, MRFAP1L1, KRIT1, CLN3, CDC42, TAOK2, TWF1, SSB, SMIM8, ZCCHC7, SLC39A8, HSPA6, MEPCE, MOV10, TTC3, ANP32E, MRPL41, GPRIN3, SUPT5H, C11orf58, ECE1, ECHDC1, GADD45B, RNF146, RPS9, RBL2, AP1S2, SLC40A1, EMB, KRAS, PKN3, CALM2, ABCA7, PPID, CXCL8, ABR, TNK2, NIFK, TAP1, PLCB2, RPIA, PITHD1, IMP3, CD48, TNFAIP8, AP3B1, CRISPLD2, NFKBID, VMA22, HSP90AA1, TMOD3, PNPLA6, ATF1, OLFM1, YWHAZ, NUCLEOLIN, MTMR1, RNPEPL1, PTPRK, ARL14EP, P2RY10, UBE2E1, COPB1, NFAT5, SS18L2, BZW2, G0S2, ACBD5, UBE2N, GBP2, HIF1A, ZDHHC1, GALNT7, SLC39A10, PLIN2, HLA-DQB2, IL1B, TAF7, FTH1, EIF4E, TXNDC9, AMDHD1, PABIR2, H4C5, OSM, TESK2, ATN1, DNAAF1, PLEKHO1, BTBD2, CIMAP1B, DDIT4, SLC2A3, ACTR3, IPCEF1, ACAP2, SDHD, AASDHPPT, GMCL1, AASDH, SYNE2, APIP, RNASEH2C, ARL6IP1, NSL1, SMARCA5, ANKRD13D, C1D, CHIC2, KATNBL1, MIS18BP1, ASF1A, TRMT13, TAF1A, AUH, DLGAP4, ARFGAP3, MXD1, NAP1L1, TRIP11, TMEM50A, CLASRP, EHD1, SEPHS2, TIPRL, ENOPH1, RAB4A, NFIL3, NFKB2, ID2, SCPEP1, VDAC3, ALG5, TMEM230, VTA1, GLUD1, TMEM71, HLTF, UBE2J1, TMX4, ARPC5, DYSF, SLC4A11, ODAD1, ACAP1, H2AJ, RCN2, PMM2, SSH3, DHRS9, NUP210, RHEB, ARL2BP, ADGRA3, PGK1, VCP, TOM1, UCP2, CD180, ATP6V0E1, CCL4, IL1R2, TMEM9B, DNAJC8, PRDX1, CMKLR1, TERF2IP, RAD51C, MRPL14, KIAA2013, GTF2A2, EIF3E, OAT, LIMK2, MIIP, ZC3H13, ABCE1, CUTC, ZBTB10, CPNE3, SOCS3, LRRC61, ADK, METTL9, CXCL2, CCDC125, HMGB1, RBBP7, TBXA2R, TNF, TCEAL8, SNX6, NDUFA5, PHACTR1, SRSF11, PGAP6, ATP6AP2, HADHA, ATG2A, PPP1R2, AMPD2, DEGS1, PLK3, CNOT4, ZC3H7B, RNF125, PDE4B, UBXN1, VPS35, NUDT16L1, TAF12, PDCD10, SBNO2, RPL19, AP1G2, FURIN, ARL5A, SOD2, SCP2, TRAF3IP3, CRLF3, PTGES3, MYO1G, P4HA1, RORA, MAT2B, TLE3, UBLCP1, UBE2E3, CMAS, IBTK, HMGN1, UFM1, HBEGF, ELF1, AGAP3, ACTR6, CYSLTR1, RRAS, H2AZ1, BLM, SH2B1, SDAD1, UTP18, CDKN1A, C1GALT1C1, DIMT1, GBP5
Column: 41514_2024_185_MOESM14_ESM.xlsx-Mono_classical-name

Paper: PMC11606963 (part 25 of 27)
